Source: Rummagene, which extracts columns of genes from supplementary tables. Genes are given as human symbols even where the study used another organism, and not in the table's order.

Genes (623): CHEK1 TMEM127 GSE1 NEDD4L RBFOX2 SORT1 MTF2 PCGF3 PPP1R8 SFT2D1 PAIP1 GFPT1 DSTN EPB41L2 ANKRD13C RNF126 CREBZF HMGB3 GOLT1B STAU1 TATDN2 GRPEL1 FBXO28 ESYT2 PCCB SRP14 EIF4G3 ECT2 MPZL1 SMARCA1 ZFAND5 CXorf38 NUCKS1 LGALSL HNRNPA2B1 GOT1 SVIP IPO7 PAPOLA CHID1 SPAG9 NDUFB5 LIN9 PHF3 BPNT2 ACOX1 PPHLN1 NIPAL3 MAPKAPK3 RRM2B NUDT21 SENP5 ETNK1 GOLPH3L ETF1 ITSN1 PCGF5 ITCH PCF11 RBM18 TOMM20 MBTPS2 TMEM9B UNC119B PPM1F EXOSC2 GADD45A NUFIP2 TRMT10C CBX3 CA2 MRPS7 BMP1 TMEM248 SCRN3 LGR4 HACD3 YWHAZ MKKS NRAS FBXW2 UBE2J1 HIBCH ATP6V1C1 C4orf46 NSD2 TMEM39A CALM3 SAP30BP GNAQ TANK ANAPC7 SMIM7 IKZF5 LMBR1 MRPL57 KPNA4 EIF5 CD59 CLASP1 EIF3E PRKRA CISD2 SMAP1 ENAH BRIX1 ATPAF1 ZBTB10 UVRAG STAG2 ACTR2 JAGN1 SAR1B SSX2IP SEC63 TM9SF3 SPRYD7 TMED2 TIMP2 H3-3B EIF4G1 CCDC8 IARS2 PPP1CC AP3M1 TRIP12 KIAA1143 CSNK1G3 IL13RA1 PREPL TSPAN9 TP53 PAIP2B SUB1 SDC1 PCLAF GNG12 FBXO38 SS18 MED21 RHOQ GABPA PAK2 TEX2 MESD MRPL42 AP1S2 GDF11 RPGRIP1L HIF1AN HNRNPDL LEPROTL1 PANK2 RAD18 UBE2Q1 DCAF7 ZNF33A PSMB2 ING1 DDX31 SRP72 RABEP1 GPR107 CCND2 DPY19L4 ITFG1 UBE3A RIF1 ST13 GNPNAT1 SGCB PPP3R1 CTSB ZRANB2 VMA21 BCAS2 PDLIM5 SMURF2 VPS37A RPL29 CD164 JAZF1 NAGA LARP4 UBE2V2 DOCK7 DNAJC21 RAC1 SPTLC1 CSTF2 TGFBR1 ADK NECAP2 SCAMP1 AASDHPPT ARPP19 FOXRED2 CRBN PAK1 MED13 STX16 KLF3 SAV1 ZMYM2 PARP1 DLGAP4 AGPAT5 ELP3 HNRNPA3 PML UST NUSAP1 PIGX NFX1 RPS6KB1 SGPP1 ARMC8 CAST NIPA2 UBR2 CEP43 UBFD1 SOD2 PPP1R21 ATAD2 PMAIP1 FAM177A1 FAM199X MXRA7 DCAF11 NADK2 SERBP1 GGA2 TMEM135 RBM12 ELOC GTF3C3 SDCBP MORN4 CCDC25 HSPA13 PNPT1 NSD3 ZNF569 PTPN3 SNX1 RPS6KA3 ZNF74 SLC25A46 C1GALT1 LMAN1 RRP7A RRP15 U2SURP MTMR2 THOC2 SRPK2 TUSC3 RGMB SUPT16H PTGR3 DRAM2 HUWE1 REEP5 TMEM70 AKIP1 GOLM1 ACLY MAP2K4 PTGES3 SKA2 EIF3G HNRNPLL ZMAT3 KPNB1 YAP1 RAB8B KDSR MAP4K5 MMD CLSTN1 PURA ZNF146 SQSTM1 PRR13 FARP1 HNRNPAB TMEM150A PSMD12 FKBP1A TMEM245 SKA3 TMEM50A NAMPT PRELID3B ZMAT2 MAPK9 TNPO1 FANCA BTF3L4 GRPEL2 ISCA1 TMEM38B C1GALT1C1 ABCB10 SERP1 XPOT IP6K1 LRRFIP2 OPA1 SLFN11 PHAX BCLAF1 PPA2 ZMYM1 RMND5A PAICS STX7 DCAF10 FNBP1 SLC35A3 LZTFL1 PDCD4 VAPB CORO1C PEX3 MAPK8 EMC8 LAMTOR3 LIG3 DNAJC10 HNRNPH3 NAP1L1 RPRD2 CHMP2B FGFR1OP2 SSH2 SMAD2 AMOTL1 CDS1 RILPL1 GRB2 EFCAB14 ZNRF3 KRR1 SREK1IP1 FTSJ1 ODF2 HCCS CDC37 RLIM TATDN3 SMC6 DYNLL2 EIF3J ZNF326 OSBPL9 GSPT1 ALDH18A1 GPC4 DCUN1D1 TBC1D1 RBBP4 GCFC2 TSN SMIM8 KHDRBS1 PRRC1 CBX2 TMEM69 DEK KLHDC10 KIF5B PPP6C PGAP6 PDCD6IP CUL3 PRXL2C TNKS IQGAP1 PTGFRN ACBD5 PYGL QDPR NAA30 TCEAL9 WWP1 YTHDF3 PRPF38A TERF2 PTBP3 CEP57 CLIC4 GTF2A1 TRIM33 POLR1D ST7L SCARB2 MCFD2 DMAC2L SLK GPI VPS26A GNAI1 ZNF644 ISCU MCM10 PUM2 TOLLIP ATP2A2 PPP2CA ARIH1 ZNF576 ATAD1 RTN3 TFAM MAN2B1 CTPS2 CD109 SMC2 EIF2B5 IFT54 RAB5C SLC25A37 HSDL2 PRIM1 CSNK2A2 CUEDC2 SLC36A4 RCHY1 ZNF92 ANXA4 FAM168B ZWINT TASOR C11orf58 MKNK1 L2HGDH POLR1F SPA17 RIOX2 UBE2K HEATR1 NECTIN2 TNFRSF10B GRSF1 RFC5 EFHD2 DENND1A ORC3 ZNF318 MRPS16 CNOT6 RANBP3 PPP2R2A LRPPRC EIF2S1 TBC1D15 MAP3K2 CMPK1 G3BP1 RAD1 IDS SPATA33 AP2B1 IFRD1 JMY PNN VKORC1L1 FAR1 RCAN1 HINT3 ZNF398 TOPBP1 TNFAIP8 STAT5B UBE2G1 PDK2 ORMDL1 CREM PRPF40A SLTM IPO5 ZNF267 UQCRB NUDCD1 NCS1 WLS NOLC1 CNOT8 RBMX PIGK COMMD2 NOL9 VTA1 MLEC PRKCI C21orf91 TIPRL JMJD4 DTWD1 RAB3GAP1 PPP2R5E NAPG DLG3 ANP32E HDGFL3 TRAF3 CBFB USP9X SUMO1 APLP2 TBX2 PDE9A MTG2 DDX3X ELOA HSPH1 MTURN ARIH2 PRDX3 SMAD3 BNIP3L C6orf120 RRM2 ABHD17B N4BP1 PPP2R2D WIPI2 SRSF3 ME1 SRSF11 FMR1 RAB14 GPCPD1 DEPDC1 RCC1 TARS3 GLO1 PEX19 UBTD2 HNRNPU CLASP2 OAZ2 SIX1 FAM91A1 METTL9 RBM25 DIABLO PIN4 TFCP2 MAPK1IP1L DHX15 TMEM237 USP32 MIMS1 AK2 MACF1 GALNT2 PKNOX1 OSBPL3 SNX3 HNRNPH1 TAX1BP1 TLE5 PDS5A USP24 PKIB OTUB1 STEAP3 GMFB GORASP2 RO60 ERO1A MIMS2 ZDHHC20 MMUT UCHL5 MRPL2 ARL14EP SFXN1 CDC7 LRFN1 NDC1 LSM14A GPATCH4 AK4 NFATC2IP USP8 CD44 LIMK2 SPTLC2 YWHAQ IDH3A EBAG9 PDE4DIP YTHDF1 SHC1 TMEM106B TXLNG HNRNPC SEC24A IQSEC1 YAF2 EIF2S2 LYRM4 HADH JOSD1 COA3 HSD17B4 SSR3 PDPN G3BP2 ASXL1 MRPS17 PLEKHB2 TARDBP SNRNP48 CPPED1 VCF1 LIX1L RPL37A SEC14L1
Column: mmc2.xlsx-626_T5_dependent_genes-Gene_Symbol
Caption: See also Figure S1 and **Table S1**  Table S1. List of 626 THOC5 dependent- and 213 THOC5 independent genes, related to Figure 1

Genes (213): TRIP13 CDK16 ACP1 ARL6IP6 LMNA AAGAB DCUN1D5 RNF114 DCTPP1 MAX NFYC GGNBP2 PTCD3 CHRNA5 KCMF1 BCCIP GATAD1 TFDP1 MLX HNRNPK YME1L1 SLC38A1 VAMP2 RHOA COA6 PSMD7 SP3 EIF1 NIP7 UBE2A UBTF DSCC1 TIMM8A STARD10 SSR1 USP1 UNK GPX8 RPL14 CIAO1 MECOM SNRPE ZMIZ1 SF3A1 TTF2 SRSF2 AMBRA1 TMED7 GABARAPL2 TRABD DEGS1 SOD1 STT3A B4GALT5 FDFT1 TRAPPC3 CYB5B MAP4 POLR1B HNRNPA1 BRAP CCNC NDUFAF4 SPPL3 CSDE1 SNAPIN CNIH4 DOT1L MAPKAPK5 SET HS1BP3 NIFK SNX2 ARHGDIA TGFBRAP1 MRPL43 WDR1 NMD3 CDCA4 CNIH1 ATP6V1E1 DCAF12 SAR1A CCAR2 SC5D IDE CAND1 PSMD8 SRP9 SNRPD2 ANAPC16 EMC3 PTPRA GRWD1 AP1G1 SCCPDH GINM1 CDK1 NEFL HMG20A QPRT ATP8B2 SEC23IP CTPS1 PGD PTPN11 CAPZB PIGM CSE1L SENP2 MRFAP1 ATXN10 YRDC EIF3D RPS14 HDLBP SNRNP27 VCP GLRX3 GET4 CAV1 GMCL1 TPM4 EIF4B TCFL5 BLOC1S4 CTSC CHTOP TIMM22 TCEAL4 ANXA7 CARHSP1 HSPA9 LLPH ZMYND19 CCT4 CDT1 CGGBP1 TMEM106C DAZAP1 MPI XPA TPX2 NPM1 GDE1 HDDC2 RCL1 BSG TMEM242 GALNT1 CLCN3 METAP2 SUZ12 SF3A3 EIF4A1 DUT PDIA6 UBA52 ARL6IP5 MED28 DFFA TRIM32 DTNA RPS4X PPIA DPH3 EEF2 TRMT13 TSR1 MRPL50 FBXO3 BAIAP2L1 RALA BRK1 IVNS1ABP CRIPT MIA3 METTL13 PPM1D PRELID1 ASAH1 MRPL44 MRPL47 RANBP1 HPS1 LDHA FRS2 SFPQ SLBP ARPC5L PPP2R5C LRRC59 WARS2 EXT2 SH3BGRL CALM1 MED4 ARHGAP12 RPS6 COPS8 TYW3 GGPS1 INPP5K SEC23B GPN3 CTNNA1 TUBB TOMM5 CHAMP1 HAUS6 MRGBP NDUFA6 EIF4E2
Column: mmc2.xlsx-213_T5_independent_genes-Gene_Symbol
Caption: See also Figure S1 and **Table S1**  Table S1. List of 626 THOC5 dependent- and 213 THOC5 independent genes, related to Figure 1

Genes (197): SAA2 SRSF8 HSPA6 HBG2 A1BG CCDC88C H1-6 KIF1C MEIS3 NOLC1 SF3B1 DDX18 SORCS3 PGAP1 MYBBP1A COPB1 PRTG EXOSC3 COL9A1 NOP2 CHD5 PYCR3 HNRNPUL2 HRG ZC3H13 RXRG CHD4 SRSF7 C17orf58 ANXA2 RACK1 HNRNPM RSL1D1 COX5B H1-1 PARP1 SRSF3 HP RALY FGA DDX27 SRRM1 IK RPS27A VTN DDX21 PRRC2A H1-2 RPS2 RPS3A HPR CNTNAP4 LMNB1 PRPF40A DHX9 MACROH2A1 RPL8 ITIH2 RPS6 C1orf35 ZNF385C SMARCC2 H1-4 H1-10 THRAP3 ADGRG6 SNW1 MYH10 RPLP0 ATP6V1C1 SAA1 UTP3 CEP250 TCOF1 NUCLEOLIN COIL PER1 ILF3 SMARCC1 GTF2IRD1 BCLAF1 RPSA SAFB2 CEP295 NELL2 CTDSPL2 MCM4 MACROH2A2 NUMA1 H2BC1 DDX50 H2BC12L NIFK CDK12 NEFL MPHOSPH10 SMARCA1 REP15 SMARCA5 GNB3 CEACAM5 BRIX1 SYCP1 TRA2A HIP1 HP1BP3 CCDC86 MKI67 GLYR1 FMNL1 RPS3 XRN2 MTA1 RSF1 HSPA8 SRSF1 UBN2 PZP ANKRD13A P2RX5 SAFB AFF2 MAP4K1 PHF23 TARBP1 CACNB3 PPP2R1A TRIM28 RUVBL1 SARM1 AFP ARGLU1 TAP1 RBM28 NOP58 DDX5 RPL7A AHI1 CENPV SMARCA4 H1-3 SSRP1 CEP104 DDX17 H1-0 ZNF326 CYSRT1 AHSG CDCA8 RALYL ITIH3 MTA2 HSPA1L APOH EBNA1BP2 CLEC20A ZNF292 MAPKAPK2 H1-5 SRSF2 ARID1A THOC6 TP53BP2 ADAMTSL1 ADNP NOP56 FGB CHD3 STPG4 DNTTIP2 LMNA SACM1L NHSL2 DHX15 HSPA2 TM9SF2 BAZ1B H2AZ2 LMNB2 ACIN1 PHKG1 TF HLTF SERPINA1 ARHGEF28 FTSJ3 TAF15 FBL TSTD1 NPM1 TJP3 CHLSN EMSY OR2B8 SOX6 LTF YTHDC1
Column: mmc4.xlsx-Tabelle1-Symbol
Caption: See also Figures S3, S7, **Tables S3**  Table S3. Slow Pol II THOC5 interaction partners, related to Figure 3

Genes (107): USP4 STK24 NPLOC4 NDST1 RFC1 SNX4 KIF1B PHACTR4 PLEKHB2 UBTD2 CREBBP CLIC4 CAPZA2 SNX25 CLCN3 MAPK1 KLHL8 ACLY UBE2K ARHGAP35 NF2 UBE2L3 NSMAF UBE2D2 AP2A2 BAZ1B CLINT1 G3BP2 CDK5RAP2 OVOL2 PAFAH1B1 ARFGEF2 ECE1 GATAD2B ME2 UBE3C EFHD1 GALNT11 WIPF2 SPAG9 P4HA1 ATAD2 KIAA0232 AZIN1 ACSL1 NUP153 NT5C2 TFCP2 CAPZB APBA2 TAF4 NUP160 FERMT2 KIF11 N4BP1 B4GALT5 CUL3 FAM120B UBR5 GON4L RIF1 KDM5B OTUD7B KATNBL1 CYB5B VAPB UCK2 ABI1 SMARCC1 U2SURP SKI NF1 SCARA5 CPD NCS1 GLB1 GIGYF2 MPRIP NMT1 RTN4 MAP3K2 USP7 SETD7 ATL2 TCERG1 RRM2 CAB39 ADCY9 AGPAT4 SPTLC2 ARK2N ADIPOR2 PPHLN1 RRAS2 POLR1D GFPT1 PTP4A1 SMG1 NUP58 RAB10 RAVER2 PDS5A PPP2R5C TARS3 LARP4 NSD2 RTF1
Column: mmc3.xlsx-Tabelle1-Unnamed_0
Caption: the proximal cleavage of 55 mRNAs in at least two out three independent experiments (**Table S2**)  Table S2. Elongation rates of THOC5 dependent- and independent genes, related to Figure 2

Paper: PMC9800341
